Source: Rummagene, which extracts columns of genes from supplementary tables. Genes are given as human symbols even where the study used another organism, and not in the table's order.

Genes (196): ABCC4, ACP3, ACSM1, ADD3, ADRB1, ADSL, AGR2, ALDH2, ALDH3A2, AMACR, AMIGO2, ANPEP, ANXA2, AOX1, APCDD1, APEX1, APOBEC3G, ATP2C2, ATR, B3GAT1, BASP1, BEND4, BICD1, CACNA1D, CADM1, CAND2, CCK, CD177, CD38, CKS2, CLDN8, COL9A1, COX16, CPAMD8, CPLX3, CRISPLD2, CRYM, CSRP2, CSTA, CTSB, CX3CR1, CYP3A5, DKK3, DLX1, DNAH5, DNAJC10, DUS1L, ECI2, EDRF1, EFS, EIF4EBP1, ELL3, ENC1, ENTPD3, ENTR1, EPAS1, EPCAM, ERG, EVA1C, FAM110C, FGF13, FHDC1, FHL2, FLRT3, FMO5, FMOD, FNIP2, FOXQ1, GABRB3, GALNT7, GAS1, GCNT1, GCNT2, GDF15, GJA1, GLYATL1, GMDS, GMNN, GNPTAB, GOLM1, GPD1L, GUCY1A1, HLA-DMB, HLA-E, HOXC6, HOXD10, ID3, ID4, INSM1, KCNH8, KLHL29, KRT15, KRT23, LAPTM4B, LGALS3, MAML3, MAP7, MAPK6, MARCKSL1, MCCC2, MEIS2, MICAL2, MME, MPPED2, MPZL2, MSMB, MSMO1, MTRR, MXRA5, MYC, MYEF2, MYO6, MYOF, MYRIP, NAT1, NBL1, NEFH, NOA1, NPM1, NR3C1, NTAN1, NTN4, ODC1, OR51E2, PABPC1L2B, PAK1IP1, PARM1, PCDHB10, PCDHB16, PDLIM1, PDLIM5, PHGR1, PHLDA2, PLA1A, PLA2G4C, PLA2G7, PLS3, POPDC3, PPFIBP2, PRAC1, PRKACB, PTRHD1, PXDN, RAB11A, RAB34, RAP1GAP, REPS2, RGCC, RGS10, RNASE4, RND3, RPL22L1, RPL31, SCPEP1, SCYL3, SDK1, SFN, SFXN3, SH3RF1, SHANK2, SIM2, SLC14A1, SLC22A17, SLC43A1, SMOC2, SOX4, SP140L, SPOCK1, STEAP4, STOM, SYNJ2BP, TCIM, TDRD1, TLCD3A, TMEFF2, TMEM178A, TMEM268, TOX3, TRPM4, TUBA4A, TWIST1, UAP1, UHRF2, UNC5B, UPK1A, UQCC6, VEGFA, WASF3, WDR43, WIF1, ZBTB20, ZDHHC14, ZNF511, ZNF614, ZNF615, ZNF827
Column: jcav06p0490s1.xlsx-List_Report-Gene_Symbol
Caption: Table listing genes that are differential expressed in well differentiated samples of CaP with ERG-TMPRSS2 fusion in comparison to normal prostate samples of the same patients  Click here for additional data file

Paper: PMC4439933
